Source: Rummagene, which extracts columns of genes from supplementary tables. Genes are given as human symbols even where the study used another organism, and not in the table's order.

Genes (28): GPR157, PDCD6IP, ALG10, CSNK1E, DBT, TFCP2, ATP6AP1, SOX2, FRS3, RAB5A, SERPINH1, CTBP1, GPANK1, BMX, HOXD1, EIF3E, RAC3, SF3A1, BDNF, SELL, UBAP1, MYOZ2, COXFA4L3, ZNF510, ATF3, ZMYM6, TRIM32, SLC33A1
Column: v1.xml-Table_2-Antigen; v1.xml-Table_3-Gene; v1.xml-Table_4-Antigen

Paper: PMC3158028
